Paper: PMC12831730
Source: Rummagene, which extracts columns of genes from supplementary tables. Genes are given as human symbols even where the study used another organism, and not in the table's order.

Column: 13691_2025_Article_812.nxml-Table_1-Marker
Genes (6): KRT7, ENO2, AMACR, INSM1, AR, NCAM1
